Paper: PMC5641363
Source: Rummagene, which extracts columns of genes from supplementary tables. Genes are given as human symbols even where the study used another organism, and not in the table's order.

Column: fphar-08-00720.nxml--Target
Caption: reviewed here, and the cannabinoid ligands that interact with them, are summarized in Table **3**  Summary of cancer-relevant non-cannabinoid receptor targetsFAAHCOX-2TRPM8PhosphataseTRPV1TRPV2PPAR⋎ COX-2GPR55
Genes (6): TRPM8, TRPV2, PTGS2, FAAH, TRPV1, GPR55
